Paper: PMC9206573
Gene lists read by software from the paper's tables and supplementary files (Rummagene). Names were converted to human gene symbols, whatever the organism studied; row order is not kept.

Column: 4815284.f1.docx-1-Gene
Caption: Supplementary Figure 1: quality control analysis of the hPDLSC osteogenic differentiation-related gene expression dataset GSE53929. (a) A volcano map of the differential analysis results on the GSE53929 dataset. The red dots indicate the highly expressed genes in the treated group, the blue dots indicate the poorly expressed genes, the abscissa indicates log2 (fold change), and the ordinate indicates -log10 (p value). (b) UMAP plot of the sample. (c) A box plot of screened genes from the GSE53929 dataset in the control and treated groups. (d) Expression density plot of genes from the GSE53929 dataset in the control and treated groups. (e) p value histogram. (f) t-statistic quantile plot. Supplementary Figure 2: western blot analysis of hPDLSC surface markers CD73, CD45, and CD90 in the hPDLSCs. Supplementary Figure 3: effect of PLGA/pDA-EVs on the repair of alveolar bone defects in rats. (a) Micro-CT observation of the repair of the alveolar bone defect of rats after 6 weeks. (b) Immunofluorescence staining analysis of CGRP protein in the alveolar bone semithin section sample (scale bar = 50 μm). (c) HE staining analysis of rat alveolar bone formation (scale bar = 50 μm). (d) Masson's trichrome staining of collagen content in rat alveolar bone matrix (scale bar = 50 μm). Supplementary Table 1: primer sequences for reverse transcription quantitative polymerase chain reaction. Supplementary Table 2: overlapped genes of the differentially highly expressed genes from the GSE53929 dataset and the top 100 genes related to hPDLSC osteogenic differentiation from the GeneCards database  Click here for additional data file
Genes (31): ESR1 NOTCH3 TGFB3 MAPK1 SOST MYC SMAD4 NOTCH1 ALPP CALCA GNAS FGFR2 PTH1R IBSP NF1 MET SMAD6 SP7 TNFSF11 CYP27B1 EGF DLX5 MEN1 KRT1 PPARG BMP4 DMP1 TNFRSF11A SPP1 CDK4 FGF23
